Gene lists read by software from the paper's tables and supplementary files (Rummagene). Names were converted to human gene symbols, whatever the organism studied; row order is not kept.

Genes (8): COX6A1, TXNRD2, SPTLC2, COX10, TOP1MT, PACRG, GATC, COQ5
Column: dme0032-1104.nxml--Gene
Caption: A total of 9 243 50**1**  Discovery and replication results for SNPs with P ≤ 0.05 for end-stage renal disease in the UK collectionCOQ5COX6A1GATCTOP1MTTXNRD2SPTLC2COX10PACRG

Genes (14): DHODH, GATC, COX6A1, PACRG, MRPS26, DELE1, LRIG1, CYP11B1, FASTKD4, SPTLC2, ADCK1, MRPL9, COQ5, TOP1MT
Column: dme0032-1104-sd1.docx-2-Gene_Symbol
Caption: described and include the FinnDiane (Finland), GoKinD (USA), and Steno Diabetes Centre (Denmark) cohorts (**Table S1**)

Paper: PMC4504747
